Paper: PMC8718073
Gene lists read by software from the paper's tables and supplementary files (Rummagene). Names were converted to human gene symbols, whatever the organism studied; row order is not kept.

Column: JCSM-12-1704-s001.xlsx-protein-TMEM182_CoIP_result-Unnamed_14
Caption: in cell adhesion and muscle development, is a potential binding protein of TMEM182 (Table **S2**)  Table S2. TMEM182 CoIP result  Click here for additional data file
Genes (145): PALM2AKAP2 ATP5F1B DNAJB4 RPS25 MYO1G CCN2 DCLK1 SERPINH1 SFPQ PPFIBP1 CCT7 GLIPR2 PDIA6 ACTG2 CCT3 TNNT3 LRRFIP2 HNRNPM DOCK6 HSP90AA1 HSPB1 LIMA1 ARPC3 ACTA2 PPP1CB TPM2 MYO5A PLS3 ARPC4 ARPC5 KRT19 RPLP0 PHB1 CORO1C RPL30 LSP1 PPP1CC MYO1E FLNB RPS16 RPSA RPS3 ACTA1 ACTG1 HSPA8 RPS10 CKAP4 RPS24 LRRFIP1 SVIL EEF2 RAI14 CCT2 P4HB CAMK2D COL6A3 RPS4X ARPC2 TJP1 MYLK DCTN2 MYL4 SPTAN1 FN1 STRN3 KRT5 PPP1CA CSRP1 CSRP2 CLTC TMOD3 TNNI1 CALD1 PDLIM7 DSTN SPTBN1 ACTR1A GSN SMUG1 ANXA6 RPS19 RPL5 TMEM182 PSMD11 EFHD1 RPL23 CAPZA2 TNNI2 PSMD1 RPS13 RPL13 DDX3X XIRP1 PDLIM1 RPS7 ITGB1 ENO1 HBB LRCH4 CKB LDHA NEXN TNNT2 NPM1 HSPA9 LMOD2 DBN1 DDX17 CFL2 RPL11 RPS17 RPS29 CAPZA1 ELMO2 MYH9 MOB4 SPECC1L PGAM1 CAPZB SLC25A6 SYNPO2L BHMT PPIA CTTN TPM3 CCT8 ARPC1B TPM1 RPL10A HSPA1A RPL23A NANS RPL12 RPS20 ANXA2 MYO1D TPM4 SYNPO2 TCP1 YWHAQ NUCLEOLIN SDCBP HSPA5 MYL12B FAP
